Paper: PMC11601901
Gene lists read by software from the paper's tables and supplementary files (Rummagene). Names were converted to human gene symbols, whatever the organism studied; row order is not kept.

Column: jci-134-181044-s086.xlsx-Figure_1-Unnamed_1; jci-134-181044-s086.xlsx-Supplemental_Figure_1-Unnamed_1
Genes (10): CYB5R2, GPI, HMOX1, KCTD21, KDSR, MCCC1, MYC, NDUFA11, SCAP, SLC35A5
